Gene lists read by software from the paper's tables and supplementary files (Rummagene). Names were converted to human gene symbols, whatever the organism studied; row order is not kept.

Genes (20): AKT1 BCL2 CASP3 CCND1 EGFR ESR1 GAPDH HIF1A HSP90AA1 HSP90AB1 MAPK1 MDM2 MTOR NFKB1 RELA SRC STAT1 STAT3 TNF TP53
Column: 41598_2025_9081_MOESM2_ESM.xlsx-Core_target-cytoscape2_2

Genes (13): AKT1 BCL2 BCL2L1 CASP3 CCND1 ESR1 GAPDH HIF1A MTOR NFKB1 STAT1 STAT3 TP53
Column: 41598_2025_9081_MOESM2_ESM.xlsx-Core_target-MCODE

Genes (9): AKT1 BCL2 CASP3 CCND1 ESR1 HIF1A MTOR STAT3 TP53
Column: 41598_2025_9081_MOESM2_ESM.xlsx-Core_target-CytoNVA; 41598_2025_9081_MOESM2_ESM.xlsx-Core_target-9_common_elements_in_Cytoscape_MCODE_and_CytoNVA

Genes (451): ABCB1 ABCC1 ABCG2 ABL1 ACHE ACP1 ACVR1 ADA ADAM17 ADK ADORA1 ADORA2A ADRA1A ADRA1B ADRA1D ADRA2A ADRA2C AHR AKR1B1 AKR1B10 AKT1 AKT2 ALDH1A1 ALDH2 ALK ALOX12 ALOX15 ALOX5 ALOX5AP ALPI AP3D1 APEX1 APOBEC3F APOBEC3G APP AR ASAH1 ATAD5 AURKA AURKB B4GALT1 BACE1 BAD BAZ2A BAZ2B BCHE BCL2 BCL2A1 BCL2L1 BDKRB2 BLK BLM BMX BRAF BRCA1 BRD2 BRD3 BRD4 BTK CA1 CA12 CA13 CA14 CA2 CA3 CA4 CA5A CA5B CA6 CA7 CA9 CACNA1C CACNA2D1 CALM1 CAMK2A CAMK2D CAMK2G CAPN1 CASP1 CASP3 CBX1 CCNA1 CCNA2 CCNB1 CCNC CCND1 CCND2 CCND3 CCNE1 CD209 CDK1 CDK2 CDK3 CDK4 CDK5 CDK8 CECR2 CETP CGA CHEK1 CHRM2 CHRM3 CHRNA1 CHRNA10 CHRNA3 CHRNA7 CHRNB1 CHRNB4 CHRND CHRNG CLK1 CLK2 CLK3 CLK4 CNR1 CNR2 COQ8B CREBBP CSK CSNK1D CSNK1E CSNK1G2 CSNK1G3 CTSK CTSL CYP11B1 CYP11B2 CYP17A1 CYP19A1 CYP1A1 CYP1A2 CYP1B1 CYP24A1 CYP27A1 CYP2A6 CYP2C19 CYP2C8 CYP2C9 CYP2D6 CYP3A4 DCT DGKA DHCR7 DHFR DPP4 DRD1 DRD2 DRD3 DRD4 DRD5 DUSP3 DYRK1A DYRK1B EDNRA EGFR EHMT2 EIF2AK3 ELANE EPHA1 EPHA2 EPHA3 EPHA4 EPHA5 EPHA6 EPHA7 EPHA8 EPHB1 EPHB2 EPHB3 EPHB4 EPHX2 ERAP1 ERBB2 ERG ERN1 ESR1 ESR2 ESRRA ESRRB F10 F3 F7 FEN1 FGF1 FGF2 FGR FLT3 FLT4 FNTA FNTB FOLH1 FYN GAA GABRA1 GABRA2 GABRA3 GAK GAPDH GFER GLI1 GLI2 GLP1R GLS GMNN GNAS GPR143 GPR18 GPR55 GRK2 GRM5 GSK3B GYS1 HCAR2 HDAC1 HDAC2 HDAC3 HDAC6 HDAC8 HIF1A HNF4A HPSE HRAS HRC HSD11B1 HSD17B1 HSD17B10 HSD17B14 HSD17B2 HSD17B3 HSP90AA1 HSP90AB1 HSP90B1 HTR1A HTR2B HTR2C HTR6 HTT IDH1 IDO1 IGF1R IL2 INSR JAK2 KAT2A KCNA5 KCNH1 KCNH2 KDM4A KDM4E KDR KIF11 LCK LGALS1 LGALS3 LGALS4 LGALS7B LGALS8 LGALS9 LMNA LRRK2 LYN MAOA MAOB MAP2K1 MAP3K10 MAP3K11 MAP3K9 MAPK1 MAPK13 MAPK14 MAPK3 MAPT MCL1 MDM2 MELK MET MGAM MGMT MIF MMP1 MMP13 MMP2 MMP3 MMP9 MTNR1A MTNR1B MTOR MYLK NCOA1 NFE2L2 NFKB1 NMUR2 NOD2 NOS1 NOS2 NOX4 NPBWR1 NPC1 NPY1R NQO1 NQO2 NR1H2 NR1H3 NR1I2 NR3C1 NR3C2 NRAS NTRK1 OCA2 OPRD1 OPRK1 OPRL1 OPRM1 P2RY12 P2RY2 P4HB PARP1 PAX8 PDCD4 PDE10A PDE11A PDE1B PDE2A PDE3A PDE3B PDE4A PDE4B PDE4C PDE4D PDE5A PDE7A PDE9A PDGFRA PDGFRB PDK1 PGGHG PGGT1B PGR PIK3CA PIM1 PIM2 PIM3 PIN1 PIP4K2C PKM PLA2G2A PLK1 PLK3 PLK4 PLN POLB POLH POLI POLK PPARA PPARD PPARG PPIA PPP2CA PPP2CB PRKAR2B PRKCA PRKCB PRKCD PRKCE PRKCG PRKCH PRKCQ PRKCZ PRSS1 PTGFR PTGS1 PTGS2 PTK6 PTPN1 QDPR RAB9A RAD52 RAF1 RELA RET ROCK2 RORC ROS1 RPS6KB1 RXYLT1 SCN4B SEC14L2 SEC14L3 SEC14L4 SENP1 SENP6 SENP7 SENP8 SERPINE1 SGK1 SHBG SLC13A5 SLC16A3 SLC28A3 SLC5A1 SLC5A11 SLC5A2 SLC5A4 SLC6A4 SLCO1B1 SLCO1B3 SMAD3 SORD SRC SRD5A1 SRPK1 STAT1 STAT3 STS SYK TARDBP TAS2R31 TDP1 TEK THOP1 THRB TMPRSS15 TNF TNFRSF1A TNKS TOP1 TOP2A TOP2B TP53 TRAP1 TRDMT1 TRPV1 TSHR TTK TTR TUBB1 TUBB3 TXK TYMS TYR TYRO3 TYRP1 UBE2N USP2 USP4 USP5 VCP VEGFA WEE1 YES1
Column: 41598_2025_9081_MOESM2_ESM.xlsx-The_target_of_Bletilla_striata-Gene_name

Genes (2164): ABAT ABCB1 ABCB4 ABCB6 ABCC1 ABCC2 ABCC3 ABCC4 ABCC5 ABCG2 ABL1 ABL2 ACACA ACAT1 ACE ACHE ACKR3 ACLY ACOD1 ACOT11 ACP1 ACSL4 ACSL5 ACTB ACTC1 ACTG1 ACTL6A ACTN1 ACTN4 ACTR2 ACTR3 ACVR1 ADA ADA2 ADAM17 ADAM22 ADAM23 ADAM9 ADAMTS1 ADAP2 ADAR ADARB1 ADCY10 ADCYAP1R1 ADGRB1 ADGRE2 ADGRE5 ADGRF1 ADGRG1 ADGRL4 ADK ADM ADORA2A ADRA1A ADRA2B ADRB1 ADRB2 AEBP1 AGFG1 AGK AGO2 AGPS AHR AHSA1 AICDA AIFM1 AIFM2 AIM2 AIMP2 AJAP1 AKAP6 AKIP1 AKR1B1 AKT1 AKT1S1 AKT2 AKT3 ALB ALDH1A3 ALDOA ALK ALKBH5 ALOX12 ALOX15 ALOX5 ALX4 AMBP AMOT ANGPT1 ANGPT2 ANGPTL2 ANKRD36B ANO1 ANTXR2 ANXA1 ANXA2 ANXA5 ANXA6 ANXA7 AP2A1 APAF1 APBB1 APC APC2 APEX1 APOBEC1 APOBEC3C APOD APP APRT APTX AQP1 AQP4 AQP9 ARAF ARCN1 AREG ARF6 ARG1 ARHGAP15 ARHGAP24 ARHGAP29 ARHGAP35 ARHGDIA ARHGEF2 ARHGEF26 ARHGEF7 ARID1A ARID1B ARID4B ARPC1B ARPC5 ARPP19 ARRDC3 ASCC1 ASH2L ASIC1 ASIC2 ASL ASMT ASPA ASPM ATAD5 ATF2 ATF3 ATF4 ATF5 ATG12 ATG5 ATG7 ATM ATN1 ATP1A1 ATP1B2 ATP23 ATP5MG ATR ATRIP ATRN ATRX AURKA AURKB AXIN2 AXL AZIN2 AZU1 B2M B4GALT5 BABAM2 BACH1 BAD BAG3 BAK1 BAP1 BARHL1 BATF2 BATF3 BAX BBC3 BCAN BCAR1 BCAR3 BCAT1 BCL10 BCL2 BCL2L1 BCL2L11 BCL2L12 BCL2L2 BCL3 BCL6 BDH1 BDH2 BDKRB2 BDNF BECN1 BECN2 BEND2 BEX2 BGN BHLHE40 BICRA BICRAL BID BIRC2 BIRC3 BIRC5 BLACAT1 BLM BMAL1 BMI1 BMP2 BMP4 BMP6 BMP7 BMPR1A BMPR1B BNIP3 BOK BRAF BRAP BRCA1 BRCA2 BRD4 BRIP1 BRMS1L BRS3 BSG BTBD10 BTF3 BTG2 BTK BTRC BYSL C11orf65 C1RL C2orf80 CA2 CA9 CAB39 CACNA1B CACNA2D3 CACNG5 CACYBP CAD CADM1 CADM2 CADM3 CALCR CALCRL CALD1 CALM1 CALM2 CALM3 CALR CAMK2B CAMK2G CAMKK2 CAMTA1 CAP1 CAPG CASP1 CASP10 CASP2 CASP3 CASP6 CASP7 CASP8 CASP9 CASTOR2 CAT CAV1 CAV2 CAVIN1 CBL CBS CBX3 CBX5 CBX7 CCDC181 CCDC196 CCDC88A CCK CCL18 CCL2 CCL20 CCL22 CCL26 CCL5 CCL7 CCL8 CCN1 CCN2 CCN3 CCNA1 CCNA2 CCNB1 CCND1 CCND2 CCND3 CCNE1 CCNG1 CCNG2 CCNH CCNY CCR2 CCR4 CCR5 CCR6 CCT8 CD109 CD14 CD151 CD163 CD164 CD2 CD200 CD24 CD247 CD27 CD274 CD276 CD34 CD36 CD3D CD3E CD4 CD40 CD40LG CD44 CD46 CD47 CD58 CD68 CD70 CD74 CD80 CD86 CD8A CD9 CDC20 CDC25A CDC25B CDC25C CDC42 CDC5L CDCA7L CDH1 CDH13 CDH2 CDH5 CDK1 CDK14 CDK2 CDK4 CDK5 CDK5R1 CDK6 CDK7 CDK9 CDKN1A CDKN1B CDKN1C CDKN2A CDKN2B CDKN2C CDKN3 CEACAM5 CEBPB CELF1 CELF2 CENATAC CEP55 CFH CFL1 CFLAR CHD5 CHEK1 CHEK2 CHI3L1 CHPF CHPT1 CHRNA3 CIB1 CIC CIITA CKAP2L CKAP4 CKAP5 CKS2 CLCN2 CLCN3 CLCN5 CLDN5 CLOCK CLTC CLU CMTM6 CNPY2 CNR1 CNR2 CNTF CNTFR CNTN2 CNTNAP2 COL11A2 COL18A1 COL3A1 COL4A3 COMMD3-BMI1 COPRS COPS5 CORO1C COX5A COX8A CP CPE CPEB1 CPEB4 CPLANE1 CPOX CREB1 CREB3L1 CREBBP CRIPTO CRK CRLF3 CRP CRX CRYAB CSF1 CSF1R CSF2 CSF3 CSK CSNK2A1 CSPG4 CST6 CTAG1A CTAG1B CTBP1 CTBP2 CTLA4 CTNNB1 CTNNBIP1 CTSB CTSD CTSL CTSS CTTN CUEDC2 CUX1 CX3CL1 CX3CR1 CXADR CXCL10 CXCL12 CXCL14 CXCL16 CXCL8 CXCL9 CXCR1 CXCR3 CXCR4 CXCR6 CYBB CYCS CYP17A1 CYP19A1 CYP1A1 CYP1B1 CYP2B6 CYP2E1 CYP4F12 D2HGDH DACH1 DAG1 DAPK1 DAXX DBN1 DBT DCLRE1C DCN DCT DCTN4 DCTN6 DCX DDAH1 DDIT3 DDR1 DDX1 DDX17 DDX21 DDX3X DDX5 DECR1 DEK DENR DEPDC5 DES DHCR24 DHDDS DHFR DHX15 DHX30 DHX34 DHX9 DIABLO DICER1 DIRAS3 DIXDC1 DKC1 DKK1 DKK3 DLK1 DLL1 DLL3 DLL4 DMBT1 DMXL1 DNA2 DNAJC10 DNASE1L3 DNM3 DNMT1 DNMT3A DNMT3B DOCK1 DOCK4 DPAGT1 DPP4 DRD2 DRD3 DSC3 DSE DTX3L DUSP1 DUSP19 DUSP2 DUSP4 DVL2 E2F1 E2F2 E2F3 E2F4 E2F5 E2F7 EBAG9 EBI3 ECRG4 ECT2 EDN1 EDN2 EDN3 EDNRA EDNRB EEF1D EEF2 EEF2K EFEMP1 EFL1 EFNA1 EFNB2 EFNB3 EGF EGFL7 EGFR EGLN1 EGLN3 EGR1 EHD1 EHMT2 EIF2AK3 EIF2S1 EIF3D EIF4E EIF4EBP1 ELAVL1 ELF1 ELMO1 EMC10 EMP1 EMP2 EMP3 ENG ENO1 ENO2 ENOPH1 ENPP3 EP300 EPAS1 EPB41 EPB41L3 EPCAM EPHA1 EPHA2 EPHA3 EPHA5 EPHB2 EPHB4 EPHB6 EPO EPOR ERBB2 ERBB3 ERBB4 ERCC1 ERCC2 ERCC3 ERCC4 ERCC5 ERG ERN1 ESD ESM1 ESR1 ESR2 ESRRA ETFA ETS1 ETV4 ETV5 EVI2A EVI2B EWSR1 EXO1 EYA4 EZH2 EZHIP EZR F11R F2 F2R F2RL1 F3 FABP5 FABP7 FADD FAM107A FAM120AOS FAM131B FAM20C FANCA FANCD2 FANCM FAP FAS FASLG FASN FAT1 FBLIM1 FBXO32 FBXW7 FEN1 FERMT2 FGF1 FGF13 FGF14 FGF19 FGF2 FGF20 FGF7 FGF9 FGFR1 FGFR2 FGFR3 FGL2 FHL2 FHL3 FKBP1A FKBP5 FLCN FLG2 FLNA FLT1 FLT3LG FLT4 FN1 FOCAD FOLH1 FOS FOSB FOSL1 FOSL2 FOXA1 FOXC1 FOXD1 FOXG1 FOXK1 FOXM1 FOXO1 FOXO3 FOXP1 FOXP3 FOXQ1 FOXR2 FPR1 FRAT1 FRK FSCN1 FSTL1 FTH1 FUBP1 FUS FUT4 FXR1 FZD4 FZD7 G0S2 G6PD GAB2 GABBR1 GABPA GADD45A GADL1 GALNT12 GALNT2 GAP43 GAPDH GART GAS1 GAS2 GAS6 GATAD2B GBP1 GCH1 GDE1 GDF15 GDNF GFAP GFER GGCT GH1 GHRH GJA1 GJB1 GJB6 GLB1 GLI1 GLI2 GLI3 GLI4 GLIPR1 GLIPR2 GLO1 GLS GLS2 GLUD2 GLUL GMFB GMFG GNAI1 GNAI2 GNL3 GNRH1 GOLGA3 GOLM1 GOLPH3 GORASP1 GPC1 GPC6 GPNMB GPR153 GPR26 GPR42 GPX1 GPX8 GRAP2 GRB2 GREM1 GRIA1 GRIA2 GRIN1 GRIN2B GRM1 GRM3 GRM5 GRN GRPR GSC GSK3A GSK3B GSN GSTK1 GSTM1 GSTM3 GSTP1 GSTT1 GTF2H1 H2AX H3-3A H3-3B H3-4 H3-5 H3-7 H3C1 H3C10 H3C11 H3C12 H3C13 H3C14 H3C2 H3C3 H3C4 H3C6 H3C7 H3C8 HAS2 HAVCR2 HAX1 HBEGF HCLS1 HDAC1 HDAC2 HDAC3 HDAC4 HDAC5 HDAC6 HDAC7 HDAC9 HDGF HDLBP HEATR1 HEATR3 HELLS HES1 HFE HGF HGS HHIP HIC1 HIF1A HINFP HIPK3 HK1 HK2 HLA-A HLA-B HLA-C HLA-DRB1 HLA-E HLA-G HMBOX1 HMBS HMGA1 HMGA2 HMGB1 HMGB2 HMGCR HMGN5 HMMR HMOX1 HNRNPA1 HNRNPA2B1 HNRNPA3 HNRNPK HNRNPM HNRNPR HNRNPU HOXA10 HOXA11 HOXA9 HOXB13 HOXB3 HOXC10 HOXC6 HOXD10 HOXD9 HP HPGDS HPSE HRAS HSDL2 HSF1 HSP90AA1 HSP90AB1 HSP90B1 HSPA1A HSPA1B HSPA4 HSPA5 HSPA8 HSPA9 HSPB1 HSPB2 HSPB3 HSPD1 HSPG2 HTATIP2 HTR1A HTR2A HTR2C HTR3A HYAL2 IBSP ICAM1 ICAM2 ICAM3 ID1 ID2 ID3 ID4 IDH1 IDH2 IDO1 IER3 IFI16 IFI27 IFI30 IFITM1 IFITM3 IFNA1 IFNA13 IFNA2 IFNB1 IFNG IFT46 IGF1 IGF1R IGF2 IGF2BP1 IGF2BP2 IGF2BP3 IGF2R IGFBP1 IGFBP2 IGFBP3 IGFBP5 IGFBP6 IGFBP7 IKBKB IKBKE IL10 IL12A IL12B IL13 IL13RA1 IL13RA2 IL15 IL16 IL17A IL17RA IL18 IL18R1 IL1A IL1B IL1RAP IL1RAPL2 IL1RN IL2 IL21 IL22 IL24 IL27 IL2RA IL2RB IL3 IL33 IL33R IL4 IL4I1 IL4R IL6 IL6ST IL7 ILF2 ILF3 ILK IMPA1 INA ING1 ING4 INPP5K INS INSR IQGAP1 IRF3 IRF7 IRGM IRS1 ISG20 ITGA1 ITGA11 ITGA2 ITGA3 ITGA4 ITGA5 ITGA6 ITGA7 ITGAV ITGAX ITGB1 ITGB2 ITGB3 ITGB4 ITGB5 ITGB8 ITSN1 JAG1 JAK2 JUN KAZALD1 KCNA5 KCNK9 KCNMA1 KCNMB1 KCNN4 KDM1A KDM2A KDM4A KDM5A KDM5B KDM6B KDR KEAP1 KHDRBS1 KHSRP KIAA1549 KIF13A KIF14 KIF20A KIF23 KIF26B KIF2A KIF3C KIF4A KIT KITLG KLF4 KLF5 KLF6 KLF8 KLF9 KLHDC8A KLLN KLRB1 KLRC4-KLRK1 KLRK1 KMT2A KMT2D KNG1 KPNA2 KPNB1 KRAS KRIT1 KRT1 KRT10 KRT17 L1CAM LAG3 LAMC1 LAMC2 LAMP1 LAP3 LARP6 LASP1 LATS1 LATS2 LCK LCN2 LDHA LDHB LDLR LETMD1 LGALS1 LGALS3 LGALS3BP LGALS9 LGI1 LGI2 LGI3 LGI4 LGR5 LHX9 LIF LIG1 LIG3 LIG4 LILRB1 LIMA1 LIMS1 LIN28A LMAN1 LMF1 LMX1A LMX1B LNX1 LONP1 LOX LPA LPAR2 LPL LRATD2 LRIG1 LRIG2 LRIG3 LRP1 LRP5 LRP6 LRRC31 LRRC37B LRRC4 LRRC56 LRRN1 LRRN2 LTA LTBP1 LUC7L3 LZTR1 MACC1 MAGEA2 MAGEA6 MAGED4 MAGED4B MAGI3 MAK16 MAML2 MAMLD1 MAOB MAP1B MAP1LC3A MAP2 MAP2K1 MAP2K2 MAP2K3 MAP2K4 MAP2K7 MAP4 MAP4K4 MAPK1 MAPK10 MAPK11 MAPK12 MAPK14 MAPK3 MAPK7 MAPK8 MAPK9 MAPKAP1 MAPT MARCKS MARCKSL1 MARK4 MASP1 MBD2 MBD3 MBL2 MBP MBTPS1 MCL1 MCM2 MCM3 MCM7 MCRS1 MDC1 MDK MDM2 MDM4 MECP2 MEF2D MELK MEN1 MEOX2 MET METAP2 METTL3 MFAP1 MGAT5 MGMT MGP MIA MIB1 MICA MIF MIIP MINDY4 MKI67 MKNK1 MLH1 MLH3 MLIP MLST8 MMP1 MMP12 MMP13 MMP14 MMP15 MMP16 MMP19 MMP2 MMP28 MMP3 MMP7 MMP9 MMRN1 MN1 MOB1A MPC1 MPG MPHOSPH6 MPRIP MRAS MRC1 MRC2 MRE11 MSC MSH2 MSH3 MSH6 MSI1 MSN MSR1 MT-CO2 MT1E MTA2 MTAP MTDH MTHFD2 MTHFR MTOR MTR MTREX MTRR MTSS1 MUC1 MUC15 MUTYH MVP MXD1 MXI1 MYB MYBBP1A MYBL1 MYBL2 MYBPH MYC MYCBP MYCL MYCN MYH10 MYH2 MYH9 MYL6 MYLK MYO1C MYOD1 NAMPT NANOG NAT10 NAT2 NBEAL1 NBN NCAM1 NCAPG NCR3LG1 NDC80 NDE1 NDRG1 NDRG2 NDUFA13 NEDD4 NEDD4L NEDD9 NEFL NEFM NEK2 NELL1 NEO1 NES NF1 NF2 NFATC1 NFATC2 NFE2L2 NFIA NFIC NFIX NFKB1 NFKBIA NGB NGF NGFR NHEJ1 NHERF1 NID1 NKX2-1 NKX2-2 NLGN3 NLK NLRC4 NLRP12 NLRP2 NLRP3 NME1 NMI NNMT NOB1 NOC2L NODAL NOP2 NOP53 NOS1 NOS1AP NOS2 NOS3 NOTCH1 NOTCH2 NOTCH3 NOVA1 NPM1 NQO1 NR1H2 NR1I2 NR2E1 NR2F2 NR3C1 NRAS NREP NRG1 NRG2 NRG4 NRP1 NRP2 NRXN3 NSD1 NSUN5 NT5E NTF3 NTF4 NTN1 NTRK1 NTRK2 NTRK3 NTSR1 NUCLEOLIN NUDT21 NUDT6 NUF2 NUMA1 NUMB NUP37 NUP62 NUP98 OCLN ODC1 OGG1 OIP5 OLIG1 OLIG2 OMG OPA1 OPRD1 ORAI1 OSGIN2 OSM OTUB1 P2RX7 P2RY1 P2RY12 P2RY6 P4HA1 P4HB PABPC1 PAEP PAICS PAK1 PAK4 PAK5 PALB2 PANX2 PARD6A PARK7 PARP1 PAWR PAX3 PAX6 PAX8 PBK PBX3 PC PCBP2 PCDH8 PCDH9 PCMT1 PCNA PDC PDCD1 PDCD1LG2 PDCD4 PDCD5 PDCD6IP PDE10A PDGFA PDGFB PDGFD PDGFRA PDGFRB PDIA3 PDIK1L PDK1 PDPK1 PDPN PDXP PEA15 PEBP1 PEBP4 PECAM1 PEG10 PEG3 PENK PER1 PER2 PFKFB2 PFKFB3 PFKFB4 PGAM1 PGF PGK1 PGR PHB1 PHF19 PHF20 PHF20L1 PHGDH PHLDB1 PHLPP2 PIBF1 PIEZO1 PIK3CA PIK3CB PIK3CD PIK3CG PIK3R1 PIK3R2 PIK3R3 PIK3R4 PIN1 PINX1 PITX1 PIWIL1 PIWIL4 PKD2 PKD2L1 PKIB PKM PLA2G4C PLAT PLAU PLAUR PLCB1 PLCG1 PLD1 PLEC PLEKHA4 PLG PLK1 PLOD2 PLP1 PLP2 PLXNA1 PLXNB2 PLXNB3 PMEL PMS1 PMS2 PNO1 PNP PODNL1 POLB POLD1 POLD3 POLD4 POLDIP2 POLE POLE4 POLK POLR2A POLR3B PON1 POPDC3 POSTN POU5F1 POU5F1B PPARA PPARD PPARG PPARGC1A PPAT PPIA PPIL3 PPM1D PPME1 PPP1CB PPP1R13L PPP1R2C PPP1R9B PPP2CA PPP4C PPP5C PRDM2 PRDX1 PRKAA1 PRKAA2 PRKAB1 PRKCA PRKCB PRKCD PRKCE PRKCI PRKD2 PRKDC PRKG2 PRKN PRMT1 PRMT5 PRNP PROM1 PROX1 PRRT2 PRRX1 PSAP PSD3 PSEN1 PSEN2 PSIP1 PSMB4 PSMB8 PSMC2 PSMC4 PSMC6 PSMD10 PSMD9 PSMG1 PTBP1 PTCH1 PTCH2 PTEN PTGES PTGES2 PTGES3 PTGIR PTGS1 PTGS2 PTHLH PTK2 PTK2B PTN PTP4A3 PTPA PTPN1 PTPN11 PTPN13 PTPN2 PTPN3 PTPRB PTPRJ PTPRM PTPRU PTPRZ1 PTPRZ2 PTS PTTG1 PTX3 PVR PXN PYGO2 QKI RAB10 RAB11FIP4 RAB18 RAB1A RAB21 RAB27A RAB27B RAB3GAP1 RAB5A RAB6C RAC1 RAC2 RACK1 RAD17 RAD18 RAD23B RAD50 RAD51 RAD51B RAD51C RAD51D RAD52 RAD9A RAF1 RAI14 RALBP1 RANBP2 RAP2A RARA RARB RASA1 RASA2 RASGRF1 RASSF1 RASSF10 RAVER2 RB1 RBBP4 RBBP5 RBBP6 RBBP7 RBBP8 RBBP9 RBL2 RBM45 RBMS3 RBPJ RCAN1 RCC2 RDH10 RDX RECK REG1A RELA RELB REST RET RFX1 RFX4 RGCC RGS16 RHBDF1 RHEB RHOA RHOB RHOC RHOD RHOG RHOH RICTOR RIGI RIOK2 RIPK1 RIPK2 RIPK3 RMDN3 RNASE2 RND3 RNF135 RNF138 RNF168 RNF19A RNF2 RNF20 RNF41 RNF8 ROBO1 ROBO4 ROCK1 ROCK2 ROS1 RPA1 RPA3 RPL11 RPL13 RPL18 RPL21 RPL30 RPL31 RPL4 RPL6 RPL7A RPLP2 RPN2 RPS11 RPS14 RPS15 RPS17 RPS18 RPS20 RPS23 RPS29 RPS3 RPS3A RPS4X RPS6 RPS6KB1 RPS7 RPS8 RPS9 RPSA RPTOR RRAS RRAS2 RSU1 RTEL1 RTN4 RUNDC1 RUNX1 RUNX2 RUNX3 RUVBL1 S100A1 S100A4 S100A8 S100A9 S100B S1PR1 S1PR2 SALL4 SAMD9 SASH1 SATB1 SCD SCO2 SDC1 SDC2 SDCBP SDHA SDHB SDHC SDHD SEL1L SELE SEM1 SEMA3A SEMA3B SEMA3C SEMA5A SEPTIN14 SEPTIN7 SEPTIN9 SERBP1 SERPINA3 SERPINB5 SERPINE1 SERPINE2 SERPINF1 SERPINH1 SESN2 SETD2 SFRP1 SFRP2 SH3GL1 SH3GL2 SH3PXD2A SHANK2 SHC1 SHCBP1 SHH SHMT2 SHOC2 SIGLEC15 SIGLEC7 SIM2 SIN3A SIRT1 SIRT2 SIRT3 SIRT6 SIX1 SKP1 SKP2 SLAMF1 SLC12A2 SLC12A9 SLC16A1 SLC16A8 SLC1A1 SLC1A2 SLC1A3 SLC1A5 SLC22A3 SLC25A11 SLC25A24 SLC25A3 SLC25A5 SLC27A3 SLC2A1 SLC2A3 SLC2A4RG SLC2A5 SLC31A1 SLC35A3 SLC38A1 SLC39A4 SLC3A2 SLC44A1 SLC52A2 SLC5A5 SLC5A8 SLC67A1 SLC6A3 SLC7A11 SLC7A5 SLC7A7 SLC8A2 SLC9A1 SLCO6A1 SLIT2 SLK SMAD1 SMAD2 SMAD3 SMAD4 SMAD6 SMAD7 SMARCA1 SMARCA2 SMARCA4 SMARCA5 SMARCB1 SMARCC1 SMARCC2 SMARCE1 SMC1A SMC4 SMN1 SMN2 SMO SMPD1 SMUG1 SMYD3 SNAI1 SNAI2 SNCA SND1 SNW1 SOAT1 SOCS1 SOCS3 SOD1 SOD2 SOD3 SOS1 SOS2 SOX10 SOX11 SOX2 SOX21 SOX3 SOX4 SOX5 SOX6 SOX7 SOX9 SP1 SP3 SPAAR SPARC SPDYA SPHK1 SPHK2 SPINT2 SPON1 SPP1 SPRED1 SPRY2 SPTBN1 SQSTM1 SRC SRPK1 SRRM2 SRSF1 SRSF10 SRSF4 SST SSTR2 SSTR4 ST6GAL1 STAG2 STAT1 STAT3 STAT5A STAT5B STAT6 STAU1 STC1 STIP1 STK11 STK38L STK4 STMN1 STMN3 STN1 STUB1 SUB1 SUFU SULT2A1 SUV39H1 SUZ12 SV2A SYNM SYP SYT1 SZRD1 TAC1 TACC1 TACC3 TACR1 TAF1 TAFAZZIN TANK TARDBP TAT TBC1D7 TBC1D9 TBP TCF12 TCF3 TCF4 TCF7 TCF7L2 TDO2 TEFM TEK TEP1 TERF2 TERF2IP TERT TET1 TET2 TF TFAM TFAP2A TFPI2 TFRC TGFA TGFB1 TGFB2 TGFB3 TGFBI TGFBR1 TGFBR2 TGIF1 TGIF2 TGM2 THBS1 THBS2 THEM4 THY1 TICAM2 TIGAR TIMD4 TIMM8A TIMP1 TIMP2 TIMP3 TIMP4 TINCR TJP1 TKT TLR2 TLR3 TLR4 TLR9 TM4SF1 TMED7 TMED7-TICAM2 TMEM127 TMEM167A TMEM18 TMEM45A TMEM59 TMEM97 TMPO TMSB10 TMT1B TNC TNF TNFAIP3 TNFRSF10A TNFRSF10B TNFRSF10C TNFRSF10D TNFRSF11A TNFRSF11B TNFRSF12A TNFRSF19 TNFRSF1A TNFRSF1B TNFRSF4 TNFRSF6B TNFRSF9 TNFSF10 TNFSF12 TNFSF13 TNIP1 TNN TOMM7 TOP1 TOP2A TOP2B TOPBP1 TP53 TP53BP1 TP53I3 TP53INP1 TP73 TPM3 TPT1 TRA TRADD TRAF1 TRAF2 TRAF5 TRAF6 TRAF7 TRAP1 TRAPPC4 TREH TREM2 TRIM11 TRIM21 TRIM24 TRIM25 TRIM27 TRIM28 TRIM29 TRIM3 TRIM31 TRIM43B TRIM47 TRIM6 TRIM8 TRPC1 TRPC6 TRPM7 TRPV1 TRPV2 TRPV4 TSC1 TSC2 TSLIG3B TSPAN31 TSPO TSPYL5 TTBK2 TTC36 TTC4 TTF1 TUBA1B TUBA1C TUBA4B TUBB TUBB3 TUBG1 TUG1 TUNAR TWIST1 TXN TYK2 TYMP TYMS U2AF2 UBD UBE2C UBE2I UBE2N UBP1 UBR4 UBR5 UBTF UCHL1 UCN UCN3 UGT8 UHRF1 ULK1 UPF1 UQCRC2 UQCRFS1 URGCP USF1 USP1 USP22 USP33 USP39 USP7 UTP6 UTRN UTS2 VAMP8 VARS1 VASN VASP VAT1 VCAM1 VCAN VCL VCP VDR VEGFA VEGFB VEGFC VEGFD VHL VIM VLDLR VPS11 VPS35 VPS51 VTCN1 VTI1A VTN VWF WASL WDR11 WEE1 WIF1 WLS WNK1 WNK2 WNT1 WNT2 WNT3A WNT5A WNT7A WNT7B WRN WT1 WWOX WWTR1 XAF1 XBP1 XDH XIAP XPC XPO1 XRCC1 XRCC2 XRCC3 XRCC4 XRCC5 XRCC6 XRRA1 YAP1 YBX1 YBX3 YEATS4 YTHDF2 YWHAB YWHAE YWHAH YWHAQ YY1 ZAP70 ZBTB16 ZDHHC15 ZDHHC5 ZEB1 ZEB2 ZFP36 ZFTA ZFX ZHX2 ZIC1 ZIC4 ZIC5 ZMYND10 ZNF143 ZNF326 ZNF350 ZNF554 ZNF654 ZNRD2 ZNRF3
Column: 41598_2025_9081_MOESM2_ESM.xlsx-The_target_of_glioma-POT1

Genes (206): ABCB1 ABCC1 ABCG2 ABL1 ACHE ACP1 ACVR1 ADA ADAM17 ADK ADORA2A ADRA1A AHR AKR1B1 AKT1 AKT2 ALK ALOX12 ALOX15 ALOX5 APEX1 APP ATAD5 AURKA AURKB BAD BCL2 BCL2L1 BDKRB2 BLM BRAF BRCA1 BRD4 BTK CA2 CA9 CALM1 CAMK2G CASP1 CASP3 CCNA1 CCNA2 CCNB1 CCND1 CCND2 CCND3 CCNE1 CDK1 CDK2 CDK4 CDK5 CHEK1 CHRNA3 CNR1 CNR2 CREBBP CSK CTSL CYP17A1 CYP19A1 CYP1A1 CYP1B1 DCT DHFR DPP4 DRD2 DRD3 EDNRA EGFR EHMT2 EIF2AK3 EPHA1 EPHA2 EPHA3 EPHA5 EPHB2 EPHB4 ERBB2 ERG ERN1 ESR1 ESR2 ESRRA F3 FEN1 FGF1 FGF2 FLT4 FOLH1 GAPDH GFER GLI1 GLI2 GLS GRM5 GSK3B HDAC1 HDAC2 HDAC3 HDAC6 HIF1A HPSE HRAS HSP90AA1 HSP90AB1 HSP90B1 HTR1A HTR2C IDH1 IDO1 IGF1R IL2 INSR JAK2 KCNA5 KDM4A KDR LCK LGALS1 LGALS3 LGALS9 MAOB MAP2K1 MAPK1 MAPK14 MAPK3 MAPT MCL1 MDM2 MELK MET MGMT MIF MMP1 MMP13 MMP2 MMP3 MMP9 MTOR MYLK NFE2L2 NFKB1 NOS1 NOS2 NQO1 NR1H2 NR1I2 NR3C1 NRAS NTRK1 OPRD1 P2RY12 P4HB PARP1 PAX8 PDCD4 PDGFRA PDGFRB PDK1 PGR PIK3CA PIN1 PKM PLK1 POLB POLK PPARA PPARD PPARG PPIA PPP2CA PRKCA PRKCB PRKCD PRKCE PTGS1 PTGS2 PTPN1 RAD52 RAF1 RELA RET ROCK2 ROS1 RPS6KB1 SERPINE1 SMAD3 SRC SRPK1 STAT1 STAT3 TARDBP TEK TNF TOP1 TOP2A TOP2B TP53 TRAP1 TRPV1 TUBB3 TYMS UBE2N VCP VEGFA WEE1
Column: 41598_2025_9081_MOESM2_ESM.xlsx-Intersection_target-206_common_elements_in_List_1_and_List_2

Paper: PMC12216624
